Source: Rummagene, which extracts columns of genes from supplementary tables. Genes are given as human symbols even where the study used another organism, and not in the table's order.

Genes (447): ABCA1 ABCC4 ABCG1 ACOT9 ACSF2 ACTC1 ACTG2 ACVR1B ADAMTS15 ADAT2 AFAP1L1 AGA AHDC1 AIG1 AIP AKIP1 AKNA AMZ2 ANGPTL4 ANKH ANKRD26 ANKRD37 ANXA5 ANXA6 AP1M1 AP3B2 AP3M2 ARFGAP3 ARHGAP10 ARHGAP21 ARHGAP28 ARHGAP29 ARHGAP42 ARID5B ARNT ARRB1 ARSB ASAP3 ATAD2 ATCAY ATP11C ATP7A ATRNL1 B4GALT1 BEND4 BHMT BLVRA BMF BMPR1B BTG3 C1orf54 C8orf76 CA5B CALB1 CCDC136 CCDC69 CCND2 CCNG2 CCNI CD276 CD47 CD59 CD81 CDC42BPA CDH2 CDO1 CEP19 CERK CHD3 CHD6 CHGB CHL1 CHM CHN1 CHST10 CITED1 CIZ1 CLMN CNTRL COL14A1 COL23A1 COL3A1 COL4A1 COL4A2 COL4A5 COL4A6 COL5A1 COL5A2 COL6A1 COL6A3 COMMD3 CPEB1 CRABP1 CRHBP CRYL1 CST3 CTNNBIP1 CTSK CTSO CXCL14 CXCR4 CYFIP2 CYP4X1 CYTH1 DAB2 DAPK1 DDHD1 DDIT4 DDIT4L DENND4A DGKD DIP2A DLG3 DLL3 DMRT1 DNAAF11 DNAAF9 DOCK11 DPYD DPYSL3 DST DUSP18 DUSP22 DYNC2H1 EFEMP1 EFNB1 EGFLAM ELAVL2 ELK3 ELOVL2 ENC1 EPAS1 EPB41L2 EPHB1 EPHB3 EPHX2 ETV5 FAM120B FAM43B FARP1 FBLN1 FBLN2 FBN2 FBN3 FGF13 FHL2 FKBP15 FKBP7 FLRT2 FOS FOXC1 FOXO1 FRMD6 FRY GALNT1 GALNT2 GATA4 GCA GDI1 GIP GJC1 GMPR GNG12 GPC1 GPHA2 GPR137B GPR156 GPRIN3 GPX7 GREM1 GRK5 GSN GSTM3 GXYLT1 GXYLT2 H6PD HCK HDAC5 HDAC6 HHEX HMOX2 HPGD HTRA1 ID2 IER5 IFI16 IFI6 IFNAR2 IFT74 IFT88 IL11RA IL13RA1 IL6R IL6ST ISG15 ITIH5 ITPKB KANK3 KAT2B KCND1 KCTD12 KDR KIAA1958 KIF26A KIFAP3 KIT KLF10 KLF11 KLF7 KLHL15 KLHL5 LAMA2 LBH LCOR LCP1 LDLRAD3 LDOC1 LHFPL2 LIFR LIN7A LIPA LIX1L LMO2 LONRF3 LRCH1 LTBP1 LYPD1 LZTS1 MAP3K3 MAPRE2 MAST2 MAST4 MBNL3 MCC MEX3B MFHAS1 MGAT5 MGST3 MICAL1 MME MMP15 MMP2 MND1 MORC4 MORN2 MPHOSPH9 MPPED2 MPZ MRAS MTMR3 MTMR8 MTSS1 MYLK MYO5B MYOF NANOS3 NAP1L3 NAV1 NBEA NCAM1 NCOA7 NEDD4 NEIL2 NETO2 NEURL1B NFE2 NFIB NFKBIA NKRF NR2F2 NRIP1 NUDT11 OLFM1 OLFML3 OSBPL3 PABIR2 PAM PATZ1 PCK2 PCOLCE2 PCP4L1 PDE3A PDGFB PDLIM3 PDPN PEG10 PEX11B PEX3 PGM5 PHC2 PHF21A PHF8 PHKA1 PIK3R3 PIM2 PLAG1 PLAGL1 PLAU PLCXD3 PLEKHA2 PLEKHG4 PLEKHG5 PLEKHO1 POFUT4 POU6F1 PPARA PPM1K PPM1N PPP1R13B PPP1R14C PPP1R3B PPP3CC PRDM1 PREX1 PRKAR2B PRKCA PROS1 PRR15 PRTG PXDN QSOX1 RAB31 RAI1 RDX RHOBTB1 RHOBTB3 RND3 RNF122 RNF144A RNF146 RNF19A RNF213 ROR2 RPRM RPS6KA3 RSAD1 RUNDC3B SAT1 SAXO6 SCAPER SCARB2 SCG5 SCMH1 SCUBE2 SEMA4F SERPING1 SESTD1 SIPA1L2 SKAP2 SLC16A7 SLC27A3 SLC30A4 SLC35D1 SLC35D2 SLC40A1 SLC43A1 SLC45A3 SMAD3 SMAGP SMARCA2 SMS SNX10 SNX24 SOSTDC1 SOX15 SOX17 SPECC1 SRGAP1 SRPX ST8SIA6 STIM2 STXBP1 SUSD3 SYNE2 SYNJ2 TAF9B TANC1 TAOK2 TBC1D1 TBC1D19 TBC1D20 TBC1D2B TBL1X TBL2 TBXT TCL1B TDRKH TEX14 TFAP2C TFCP2L1 TGFBI THSD4 TIAM1 TK2 TMC5 TMCC1 TMCC2 TMED3 TMEM107 TMEM123 TMEM132C TMEM218 TMX3 TPM2 TRAF3IP2 TRANK1 TRIB2 TRIM36 TSHZ1 TSHZ3 TSPAN14 TSPAN5 TSPAN7 TTC28 TTC3 TTC39A TTL TUB UHRF2 USP45 USP46 VASH1 VIM VPS13C WDR19 WDR91 WLS WNT2 WNT5A XRRA1 YPEL5 ZBTB20 ZCWPW1 ZEB1 ZHX1 ZNF292 ZNF362 ZNF410 ZNF428 ZNF490 ZNF516 ZNF518B ZNF521 ZNF608 ZNF664 ZNF704 ZNG1A
Column: 41467_2023_43871_MOESM4_ESM.xlsx-Monkey_PGC_ontogenic_genes-Average_expression_of_PGC_ontogenic_genes_Log2_RPM_1_RPM_Reads_per_million_mapped_reads
Caption: dimensionality reduction and clustering of scRNA-seq data were performed using R package Seurat (v. 3.**1**)  Supplementary Data 1

Genes (533): ABCA7 ABCG2 ABHD12 ACSL4 ACSM3 ACTA1 ACTB ACTC1 ACTN4 ACTR3 ADD3 ADH5 AFAP1 AHNAK AHRR AMOTL2 ANKRD1 ANLN ANXA1 ANXA2 ANXA3 ANXA4 AP1S2 AP3B2 AP3S1 APOE APOO ARHGAP29 ARID3A ARL6IP1 ASAP2 ATF3 ATOX1 ATP12A ATP1A1 ATP6AP1 ATP6V0D1 ATP6V0E1 BACE2 BAG1 BAMBI BASP1 BCAM BCL7C BEX2 BHLHE40 BMP4 BMP7 BSPRY BST2 BTG1 C1orf115 C3orf52 CA12 CADM1 CALCB CALM1 CALR CAPG CAPN2 CASP3 CBS CCDC28B CCDC34 CCDC50 CCNB2 CCND1 CCNE1 CCNG2 CD151 CD164 CD200 CD47 CD59 CD63 CD70 CD81 CDCA7L CDH11 CDH2 CDH3 CDKN1C CDKN3 CDX1 CDX2 CDX4 CECR2 CFL1 CKAP4 CKB CKS2 CLDN10 CLDN7 CLU CNN3 CNST COL18A1 COL1A2 COL3A1 COL4A2 COL6A2 COTL1 CRABP2 CREB3 CRIP1 CRISPLD1 CST3 CST6 CSTB CTBP2 CTDSPL CTHRC1 CTNNA1 CTNNB1 CTSC CTSZ CXCL12 DAB2 DAG1 DDAH2 DEGS1 DHRS3 DLK1 DLX5 DNAJB11 DNAJC1 DNAJC3 DND1 DNMT3A DNMT3B DOK4 DPPA4 DPYSL3 DSEL DSP DUSP5 DYNLL1 DYNLL2 EBP EBPL EFNB1 EFNB2 EGR1 ELF3 ENC1 ENO3 EPAS1 EPCAM EPHA1 ERLEC1 ERP27 ERRFI1 ETV4 EZR F3 FABP3 FABP5 FAM184A FARP1 FAT1 FBLN1 FBXO2 FDX1 FERMT2 FGF8 FHL2 FKBP11 FLNA FLNB FN1 FOLR1 FOS FOXH1 FSCN1 FST FSTL1 FUCA2 FXYD5 GABARAP GABRP GADD45G GALM GALNT1 GATA3 GCLC GDF3 GINS2 GLDC GNPDA1 GNS GOLGA5 GOLGB1 GOLM1 GPRC5C GRAMD1A GREB1 GSTO1 HAND1 HAPLN1 HAS2 HEBP1 HELLS HERPUD1 HES1 HESX1 HEY1 HINT2 HK2 HLTF HMGB3 HOXA1 HOXA10 HOXA11 HOXA9 HOXD9 HPGD HSBP1L1 HSP90B1 HSPA5 HSPA8 ID1 ID2 ID3 ID4 IER3 IFI27L2 IFIT1 IFITM2 IFITM3 IFT20 IFT54 IGDCC3 IGF2R IGFBP2 IGFBP3 IGFBP4 IGFBP6 IGSF3 IGSF8 IL6 IRX2 ISL1 ISOC1 ISYNA1 ITGA2 ITGB1 ITGB5 ITM2A ITM2B ITM2C JAG1 JARID2 JDP2 JUP KCNG1 KCTD1 KDM5B KIAA1217 KRT18 KRT19 KRT7 KRT8 L1TD1 LAMB1 LBH LCMT1 LGALS1 LGALS3 LHFPL2 LIN28A LIN28B LITAF LIX1 LMNB1 LMO4 LRP1 LRP11 LRRIQ1 LYN LYPD6B MAD2L2 MAGT1 MARCKS MARCKSL1 MCM5 MDK MDP1 MEST METRNL MFAP2 MFGE8 MGST1 MIXL1 MKI67 MMD MMP23B MRPS24 MSH6 MSX1 MSX2 MT1X MTHFD1 MYBL2 MYC MYH9 MYL12A MYL9 MYOF NANOG NAP1L3 NDRG1 NEDD9 NELL2 NES NET1 NFE2L3 NICOL1 NLRP2 NME4 NPPB NQO2 NRP2 NT5DC2 NTS NUDT14 OBSL1 OLFM2 ORAI1 OSTF1 P4HB PALLD PAWR PDCD4 PDLIM1 PDLIM7 PDPN PDZD4 PEBP1 PGLS PHC2 PIERCE1 PITX2 PKP2 PLAC8 PLAC9 PLD3 PLEKHA5 PLK2 PLS1 PM20D2 PMAIP1 PMEPA1 PMP22 PNP PODXL PON2 POT1 POU5F1 PPIB PPIC PPP1CB PPP1R14A PPP1R2 PRTG PSIP1 PSMB10 PSORS1C2 PTGR1 PTK7 PTPRZ1 PTTG1 RAB11FIP1 RAB20 RAB25 RAB2A RAB31 RAC3 RALBP1 RAP2C RARB RASGRP1 RASGRP2 RBMS1 RBP1 RBPMS2 RCN1 REEP3 RER1 RGL2 RGS16 RHOC RHOV RND3 RNF213 RPL22L1 RRBP1 RSPH3 RSPO3 RTKN2 RUVBL2 S100A10 S100A13 S100A14 S100A16 S100A6 SAT2 SCD SCPEP1 SDCBP SEC11A SEPHS1 SERINC5 SERPINB9 SERPINH1 SFRP1 SFRP2 SH3BGRL2 SH3BGRL3 SH3KBP1 SIPA1L2 SKA1 SLBP SLC1A3 SLC25A4 SLC2A1 SLC39A10 SLC39A8 SLC50A1 SLC6A8 SLC7A3 SLTM SMAGP SMTNL2 SNRPB SNX2 SNX7 SOX2 SP5 SPATS2L SPCS2 SPCS3 SPINT1 SPINT2 SPNS2 SPP1 SRI SSB STRA6 SULF2 SUZ12 SYDE2 SYNE2 SYPL1 TACC2 TAGLN TAGLN2 TAX1BP3 TBX3 TCF4 TCF7L2 TDO2 TERF1 TES TET1 TFAP2A TFAP2B TFAP2C TFDP2 TGFB1I1 TGFBI TGIF1 TIMM10 TIMP3 TINAGL1 TLE1 TLN1 TMED3 TMEM45A TMEM47 TMEM54 TMEM59 TMEM59L TMEM88 TMSB10 TNFAIP8 TNFRSF12A TNNC1 TNNI3 TNNT1 TNS3 TOP2A TP53I3 TPM2 TSC22D1 TSPAN2 TSTD1 TTYH1 TUBA4A TUBB6 TXNDC17 TYMS UACA UBE2B UBE2C UBE2D1 UBE2S UBL3 UBTD2 UCHL1 UNC119 USP44 UTF1 UTRN VAMP8 VGLL4 VIM VSNL1 VTCN1 WDR1 WFDC2 WNK3 WNT3 WNT5B WNT6 YPEL2 YPEL3 YPEL5 ZFP36L2 ZNF428 ZNF462 ZNF703 ZNF827 ZSCAN10
Column: 41467_2023_43871_MOESM4_ESM.xlsx-Monkey_Amnion_ontogenic_genes-Average_expression_of_Amnion_ontogenic_genes_Log2_RPM_1_RPM_Reads_per_million_mapped_reads
Caption: dimensionality reduction and clustering of scRNA-seq data were performed using R package Seurat (v. 3.**1**)  Supplementary Data 1

Genes (575): A4GALT AASS ABCC4 ABHD12 ACAA1 ACSS3 ACTC1 ACVR1B ADAM19 ADAMTS19 ADCK2 ADD2 ADORA2B AEBP1 AHNAK ALCAM AMOT ANKDD1A ANKDD1B ANP32B ANPEP ANXA4 APBB1 APLNR APOBEC3F APOBEC3H AQP3 ARG2 ARHGAP18 ARHGEF19 ARHGEF40 ARL4A ARRDC4 ASAP2 ASS1 ATG2A ATP1B2 ATP6V0A4 B4GALNT4 BASP1 BAZ1A BBC3 BDH2 BEND4 BEX2 BIN2 BMP2 BMP4 BMPER BRWD3 BTG2 CA11 CABLES1 CACHD1 CAMKV CAV1 CBS CCDC50 CCND1 CCND2 CCPG1 CD200 CD53 CD55 CD81 CD99 CDA CDH1 CDH2 CDH6 CDHR1 CDX1 CECR2 CENPV CER1 CHD7 CHDH CHST2 CHST8 CLDN4 CLIP3 CLU CMBL CNP COL18A1 COL1A1 COL4A2 COL5A1 COLEC11 COLEC12 CRABP2 CRIP1 CRIPTO CRISPLD1 CRLF1 CRMP1 CSRP1 CSRP2 CTHRC1 CTSC CXCL12 CYB5R1 CYP26A1 CYP27A1 CYP51A1 CYTL1 DACT1 DDHD1 DDIT4L DDR2 DIDO1 DLC1 DNAH7 DNAJC12 DNAJC15 DNMT1 DNMT3B DNMT3L DPF1 DPP4 DPPA2 DPPA4 DPY19L1 DPYSL3 DRAM1 DSC2 DSE DTX2 DTX3 DUSP1 DUSP5 DZIP1 EFS EGFLAM ELF3 ELF4 ELK3 ENC1 ENO3 EPB41L3 EPHA4 EPHX3 ERBB2 ETS2 ETV1 ETV4 EXD3 F2R F2RL1 FADS1 FADS2 FAM184A FAR1 FARP1 FBLIM1 FBN2 FBXO2 FERMT1 FEZ1 FGF17 FGF19 FGF2 FGF4 FGFR3 FHL1 FHL2 FJX1 FKBP10 FLNB FLRT3 FOLR1 FOSL2 FRAS1 FREM1 FRRS1 FSD1 FST FUCA2 FXYD5 FZD4 FZD7 GABRB3 GADD45A GALNT12 GATA4 GATM GBX2 GCNT2 GDF15 GDF3 GDPD5 GJC1 GK5 GLDC GLI2 GLIPR2 GLS2 GNAO1 GPC4 GPD2 GPM6B GPR19 GPRC5A GPX8 GRAMD1A GRB7 GREB1L GREM2 GRTP1 GSTM2 GXYLT1 GYG1 HAND1 HAPLN1 HAS2 HAS3 HERC5 HES1 HESX1 HHEX HIC2 HIPK2 HLA-E HMGA2 HMGN3 HMOX1 HOOK1 HSD11B2 HSD17B11 HYAL1 HYCC2 ID2 ID3 ID4 IFI27L2 IFT43 IFT56 IGDCC4 IGFBP3 IGFBP4 IGFBP6 IGSF3 IGSF8 IL17RD IL1R2 IL1RAP IMMP2L INA IQGAP2 IRAK3 IRF2BPL IRS1 ITGA5 ITGA6 ITGA7 ITM2A ITM2C JARID2 KAZN KDM4C KDR KIAA1549 KIF1A KIRREL2 KLF4 KLF5 KLF6 KLF8 KLF9 KLK13 KRT7 L1CAM LAMA1 LAMB1 LAMC1 LCP1 LDB2 LEF1 LGALS1 LGI2 LGR5 LHFPL2 LHX1 LIFR LITAF LIX1 LOXL1 LPIN1 LRRN1 LYN MAD2L2 MAGED2 MARCKS MBOAT2 ME2 MED12 MEX3A MFAP2 MGST1 MIXL1 MKRN1 MMP2 MMP25 MOV10 MRS2 MT1X MT2A MTM1 MYH10 MYLIP MYOF NAAA NAGA NANOG NAV2 NDRG1 NECAP2 NELL2 NES NFE2L3 NGEF NIN NLRP2 NME4 NMI NOTCH3 NPY1R NR5A2 NRP2 NT5DC2 NUDT11 NUP210 NUP214 OAT OCLN OLFM1 OLFM2 OSBPL10 OTX2 OVOL2 PAMR1 PAQR8 PARP8 PATZ1 PBX3 PCOLCE PCOLCE2 PDE4B PDGFRA PDZD4 PDZRN3 PEG10 PERP PFKP PGAP1 PGM2L1 PGRMC1 PHC1 PHC2 PHGDH PHOSPHO1 PIM2 PINK1 PITX2 PIWIL2 PKD2 PKDCC PLCXD3 PLEKHG3 PLP1 PLP2 PLS3 PLXNA2 PMAIP1 PNP POLR3GL PPM1H PPM1J PPP4R4 PRDM14 PRKAR2B PRKCB PRKD1 PRTFDC1 PRTG PSIP1 PTCH1 PTPRD PTPRG PTPRK PTPRZ1 PXDN PXK PYGL QSER1 RAB11FIP1 RAB15 RAB34 RAI14 RARG RASEF RASGRP2 RASSF8 RBFOX3 RBP1 RDX REC8 REEP5 RETSAT RGMA RGS5 RHOB RHOBTB3 RIPK2 RMND5B RNASET2 RNF19A ROR1 ROR2 RPIA RRAGD RREB1 RTTN S100A11 S100A6 SALL1 SALL2 SAMD3 SCAMP5 SCG5 SCLT1 SCRN1 SDC1 SEL1L3 SEMA4D SEMA6A SEMA6D SEPHS1 SERINC2 SERPINE2 SERPING1 SERPINH1 SFMBT1 SFRP1 SFRP2 SGK1 SH3BGRL2 SH3GL3 SH3RF1 SHISA2 SHISA5 SIGIRR SIPA1L2 SIX4 SLAIN1 SLC16A10 SLC16A2 SLC16A9 SLC1A5 SLC22A17 SLC23A2 SLC25A12 SLC25A24 SLC38A1 SLC38A2 SLC39A10 SLC39A14 SLC39A8 SLC41A2 SLC7A3 SLCO1A2 SLCO4C1 SMAD3 SMARCA1 SMARCA2 SMPDL3A SNAI2 SNRPN SORL1 SOX11 SOX15 SOX17 SOX2 SP5 SPATS2L SPOCK3 SPP1 ST3GAL1 STOM STON2 SVIL SYNGR1 SYNJ1 SYT1 TAGLN2 TBC1D16 TBC1D30 TBL2 TBX3 TBXT TCF4 TCF7L1 TERF1 TET2 TFAP2C TFCP2L1 TFRC THBS2 THY1 TMCC3 TMEM150C TMEM176B TMEM59L TMEM62 TMEM86A TMEM88 TMEM92 TMEM98 TMSB15A TMX4 TNFRSF10D TNIK TOP1MT TP53INP1 TP53INP2 TPM1 TRIM44 TRIML2 TRIP6 TRO TTL TUBA4A TUBB2B TUSC3 TXNIP UBASH3B UBE2E1 UCHL1 UNC13A UNC5B USP28 USP3 USP44 VANGL1 VAT1L VCAN VENTX VIM VRTN VWA5A VWCE VWF WFDC2 WLS WNT5A WNT5B YAF2 YPEL2 ZBTB10 ZBTB3 ZC3HAV1 ZCCHC3 ZIC2 ZIC3 ZNF101 ZNF358 ZNF423 ZNF518B ZNF521 ZNF57 ZNF618 ZNF664 ZNF704 ZSCAN10 ZYG11A
Column: 41467_2023_43871_MOESM4_ESM.xlsx-Monkey_Mesoderm_ontogenic_genes-Average_expression_of_Mesoderm_ontogenic_genes_Log2_RPM_1_RPM_Reads_per_million_mapped_reads
Caption: dimensionality reduction and clustering of scRNA-seq data were performed using R package Seurat (v. 3.**1**)  Supplementary Data 1

Genes (830): AASS ACLY ACO1 ACTC1 ACVR1 ADAM19 ADAMTS1 ADD1 ADD2 ADI1 ADM AFDN AGL AGPAT5 AHCY AHNAK AK4 AKAP12 AKAP9 ALDH3A2 AMOTL2 ANKRD11 ANXA2 ANXA3 ANXA5 AP1S2 APLP2 APRT ARF5 ARG2 ARHGAP29 ARHGDIA ARID1B ARID3A ARID5B ARL3 ARL6IP1 ARLN ARPC1A ARPC3 ARPC5 ASNS ASRGL1 ATG3 ATN1 ATOX1 ATP2B1 ATP5MC1 ATP5MC2 ATP6AP2 ATP6V1C2 ATP6V1E1 ATP6V1G1 ATP6V1H B2M B3GNT2 B3GNT7 BAMBI BASP1 BAX BBS9 BBX BCAS4 BCAT1 BCLAF1 BEX1 BEX2 BICD1 BIN1 BMP4 BNIP3 BOD1 BOD1L1 BOLA3 BRWD3 BST2 BUB3 C17orf58 C1QBP C1orf21 C8orf76 CA2 CACNA2D2 CALM2 CALR CAMK2D CAMK2N1 CAMLG CAMTA1 CANX CAPNS1 CARHSP1 CASP6 CBFA2T2 CBR1 CCDC50 CCDC71L CCDC85B CCDC92 CCN1 CCN2 CCNB1IP1 CCND1 CCND2 CCNG2 CCPG1 CD200 CD24 CD63 CD81 CD99 CDC42 CDC42SE1 CDCA7L CDH2 CDK2AP1 CDKN3 CDX1 CDX2 CEBPZ CENPM CENPV CERS6 CERT1 CETN2 CFL1 CHCHD10 CHCHD2 CHCHD6 CHD3 CHMP5 CIMAP3 CITED2 CITED4 CKS2 CLDN10 CLDN6 CLDN7 CLNS1A CLTC CLU CMAS CNBP CNFN CNMD CNTNAP2 COA1 COA6 COL23A1 COL4A1 COL4A2 COL4A5 COL4A6 COL6A1 COL6A2 COL9A2 COMT COPE CORO2A COTL1 COX7C CPNE3 CRABP1 CRABP2 CREBBP CRELD2 CRHBP CRIPTO CRYM CSRP2 CST3 CTNNA1 CTSC CTSL CTSV CUTA CXCL14 CXCR4 CYB5A CYCS DBI DCPH1 DDAH2 DDT DDX21 DDX5 DDX52 DEK DERA DGKD DIO3 DLGAP4 DMD DMKN DMRTA2 DNAJC1 DNAJC3 DNMT3B DPPA4 DPYSL3 DSC2 DSEL DSP DSTN DTD1 DUSP6 DUT DYNLL1 DYNLRB1 EBPL EDIL3 EDN1 EDNRB EEF1E1 EEF2 EEIG2 EFEMP1 EGLN1 EGLN3 EGR1 EIF1B EIF2AK4 EIF2S3 EIF4A2 EIF4B EIF4EBP1 EIF4H EIF5A ELOVL6 ENC1 ENO1 EPCAM ERBB2 ERBB3 ESD EXOSC7 EZR FABP5 FAM110B FAM162A FAM20A FAM216A FBL FBLIM1 FBLN1 FBN2 FBXO9 FERMT2 FGF13 FGF2 FGFBP3 FGFR1 FKBP1A FLNB FN1 FNBP1L FOS FOXH1 FRAS1 FRMD6 FRYL FSCN1 FST FTH1 FXYD5 FZD2 FZD5 FZD7 G3BP2 GABRB3 GAL GAPDH GATA3 GCSH GFPT2 GGH GGNBP2 GJA1 GLIPR2 GLUL GMPR GNAS GNG4 GNPNAT1 GOLGA4 GPC4 GPI GPM6B GPR160 GPR176 GPX2 GRAMD1A GRID2 GSN GSTA1 GSTA2 GSTA4 GSTP1 GTF2I GTF3A GTPBP8 GUK1 GULP1 HAND1 HAPLN1 HDIP1 HELLS HERC5 HES6 HILPDA HINT1 HK2 HLA-A HLA-C HLA-DQB1 HLTF HMGA1 HNRNPDL HNRNPH3 HNRNPM HP1BP3 HPGD HRAS HSP90AB1 HSP90B1 HSPA5 HSPD1 HSPH1 HUWE1 HYAL2 IARS1 ID1 ID2 ID4 IER3 IER5L IFI16 IFITM2 IGF1 IGFBP2 IGFBP4 IGFBP7 IL6ST IMPDH2 INSIG2 INTS13 IQGAP2 ISCA1 ISL1 ISOC2 ITGAV ITGB1 ITGB5 ITM2B ITM2C JADE1 JARID2 JUND JUP KCMF1 KDELR2 KHDRBS3 KIF3A KIF5B KLF6 KLHDC2 KRT19 KRT8 KTN1 L1TD1 LAMC1 LAMP1 LAMP2 LAMTOR4 LAPTM4A LARP7 LBH LDB2 LDHA LDHB LEFTY2 LMO4 LRPAP1 LRRC59 LRRN1 LSM12 LSM6 LY6E LYPD1 LYPD6B LYPLA1 MACROH2A1 MACROH2A2 MAD2L2 MAGED1 MAGED2 MAL2 MANEA MANF MAP1B MAP4K4 MBNL3 MDK MESD METTL21A METTL9 MFGE8 MGST1 MGST3 MIF MIMS1 MIX23 MKRN1 MLEC MLLT11 MMP2 MPC2 MPZL1 MRPL32 MRPL40 MRPL42 MRPS34 MRS2 MSH2 MSRB2 MSX1 MSX2 MT-ND1 MT-ND2 MT-ND3 MT-ND5 MT1G MT1X MTHFD1L MTHFD2 MUC3A MYC MYCN MYL12A MYL12B MYL6 MYL9 NAF1 NANOG NANOS3 NCOA4 NDFIP1 NDUFAB1 NECTIN1 NEFM NETO2 NFE2L3 NFKBIA NIPA2 NIPSNAP1 NKX1-2 NLGN4X NME3 NME4 NPC2 NPM1 NPM3 NQO1 NQO2 NR2F6 NR6A1 NRBP1 NRCAM NRK NRP2 NSG1 NTF3 NTS OAT OAZ2 OCIAD2 ODC1 OLFM2 OLFML3 OSBPL10 OSBPL1A OSBPL9 OTUB1 P4HA1 PA2G4 PABIR3 PABPC1 PAICS PAK1 PAWR PBRM1 PCK2 PCSK1N PCYOX1 PDCD2 PDGFA PDHB PDLIM2 PDPN PDZD4 PEA15 PEBP1 PEG10 PEMT PERP PGAM1 PGK1 PGP PHACTR2 PHC1 PHLDA1 PIAS2 PIGX PIM2 PITPNA PKIB PKN1 PKP2 PLA2G2A PLAAT3 PLBD1 PLD3 PLK1 PLOD1 PLPP1 PMAIP1 PMEPA1 PMF1 PNP PODXL POLR1D POLR1H POLR2G POLR2H POLR3G POU3F1 PPIB PPM1H PPP1CB PPP1CC PPP1R14B PPP4R2 PQBP1 PRDM1 PRDX4 PRELID1 PRKAB2 PRKAR2B PRR13 PRR15 PRRC2B PRSS12 PRSS23 PRSS8 PRTG PRXL2A PSAT1 PSMG4 PSTPIP2 PTGES3 PTK7 PTMA PTMS PTPRZ1 PTTG1 PTTG1IP PXDN PYCARD PYCR1 PYDC1 QDPR QPRT RAB13 RAB15 RAB31 RAB3B RAB5C RAC3 RAI14 RARRES2 RASD1 RASSF2 RBFOX2 RBM24 RBM3 RBM47 RBMS1 RBPJ RCN2 RDX RER1 RESF1 REST RFLNB RHOB RHOBTB3 RHOC RIMKLA RND3 RNF187 RNF19A RNF24 RPA1 RPL12 RPL22L1 RPL24 RPL36 RPL38 RPL39L RPRM RPS16 RPS25 RPUSD3 RRAS2 RSL1D1 RSU1 RTF1 RTL8C RUFY1 S100A10 S100A11 SAMD1 SAMD11 SAT1 SCCPDH SCPEP1 SDC2 SEC61B SELENOS SEMA6A SEPHS1 SEPTIN11 SEPTIN6 SERBP1 SERPINE2 SERTAD3 SET SETD2 SF3A3 SFRP1 SFRP2 SGCB SGCG SGK1 SHISAL2B SINHCAF SKIL SKP1 SLBP SLC16A1 SLC16A10 SLC16A2 SLC16A3 SLC1A5 SLC25A16 SLC25A24 SLC25A36 SLC25A37 SLC2A1 SLC2A3 SLC35B1 SLC36A4 SLC3A2 SLC44A2 SLC4A7 SLC4A8 SLC7A5 SLC7A8 SLIRP SMAD3 SMAGP SMIM3 SMS SNF8 SNRPD1 SNRPN SNX2 SOCS1 SOCS2 SOCS4 SORD SOSTDC1 SOX17 SOX2 SOX4 SPARC SPCS3 SPINT1 SPP1 SPSB2 SPTBN1 SRP14 SS18 SS18L2 SSB SSBP3 SSR4 STC1 STC2 STMN1 STOM STRBP STT3B SUCLG1 SUN1 SYNCRIP SYT1 TAC3 TAGLN2 TAGLN3 TALDO1 TARS1 TAX1BP1 TBCA TBX3 TCAF1 TCEA1 TCEAL3 TCF15 TCF25 TCF7L1 TCF7L2 TDRP TERF1 TFAP2A TFAP2C TGIF1 TGIF2 THY1 THYN1 TIMM13 TIMP3 TKT TLE3 TM7SF2 TMBIM6 TMEM123 TMEM132A TMEM14A TMEM14B TMEM54 TMEM64 TMPRSS11E TMSB10 TMSB15A TMSB4X TNC TNFRSF12A TNIK TNNI3 TOMM7 TOP1 TPD52 TPM1 TPM4 TPST2 TRAP1 TRIM2 TRIR TRMT6 TSC22D1 TSEN34 TSG101 TSPAN13 TSPAN14 TSPAN4 TSPAN6 TSPO TUBA1A TUBA4A TUBB2A TUBB2B TUBB4B TXN TXNDC12 TXNDC17 UBC UBE2B UBE2E3 UBE2J1 UBE2L6 UGP2 UNC119 UQCRC1 USO1 USP22 USP44 UXS1 VAMP8 VASH2 VCAN VCL VIM VLDLR VPS28 VPS29 VPS35 VSNL1 VSTM2B WASL WDFY2 WDHD1 WDR43 WDR45B WDR54 WDR55 WDR77 WLS WNT2 WNT5A WNT5B WWC2 YBX3 YPEL3 YPEL5 YWHAZ ZBTB10 ZFAND5 ZFP36L1 ZFYVE21 ZIC2 ZIC5 ZMIZ1 ZNF428 ZNF462 ZNF581 ZNF770 ZNF90 ZSCAN10 ZWINT
Column: 41467_2023_43871_MOESM4_ESM.xlsx-DEG_list-Gene_ID
Caption: dimensionality reduction and clustering of scRNA-seq data were performed using R package Seurat (v. 3.**1**)  Supplementary Data 1

Genes (944): A4GALT AACS AATF ABCE1 ABCF1 ACAT2 ACLY ACO1 ACOT13 ACTC1 ACTG2 ACTN4 ACVR1 ADH5 ADM ADRA2C AGL AGO1 AIF1L AIP AK4 AKAP12 ALKBH7 ALPL ALYREF AMD1 AMMECR1 ANOS1 ANP32A ANP32B ANP32E ANXA3 ANXA5 AP2M1 APBA1 APEX1 APLP2 APOE APP ARID1A ARID3A ARID5B ARL2 ARL4C ARL4D ARLN ARMCX2 ARMCX3 ARMCX6 ASAH1 ASF1A ASNS ASPM ASS1 ATG3 ATP13A2 ATP2B1 ATP6AP1 ATP6AP2 ATP6V0E1 ATP6V0E2 AURKA B2M B3GNT7 BAMBI BASP1 BCLAF1 BICD1 BLVRB BMP4 BNC2 BNIP3 BPNT2 BPTF BRI3 BRIX1 BRWD3 BSG BTG2 BZW1 BZW2 C12orf57 C19orf53 C1QBP CACNA2D2 CACYBP CALD1 CALM2 CALM3 CALR CAMK2N1 CAPG CAPN2 CAPNS1 CARMIL1 CASP6 CBFA2T2 CBX1 CBX5 CCAR1 CCDC71L CCL3L1 CCNB1 CCNB1IP1 CCND1 CCND2 CCNDBP1 CCNI CCT2 CCT4 CCT5 CCT6A CD200 CD24 CD70 CD81 CD9 CD99 CDC14B CDC20 CDH2 CDK1 CDK2AP1 CDK4 CDX2 CEBPD CENPF CERT1 CFAP95 CFDP1 CFL1 CFLAR CHCHD10 CHCHD2 CHD1L CHD4 CHI3L2 CHST12 CHST2 CIAO2B CIRBP CKB CKS2 CLDN10 CLDN6 CLEC11A CLIC1 CLINT1 CLSPN CNIH4 CNKSR3 CNN3 COL1A2 COL23A1 COL4A1 COL4A2 COL6A1 COL9A2 COL9A3 COMMD6 CORO1B COX6A1 CRABP2 CRIPTO CRMP1 CRYM CSNK1E CSRP2 CSTB CTSC CTSD CTSL CTSV CXCL12 CXCL14 CXCR4 CXXC5 CYB5A CYB5R1 CYB5R3 CYP2S1 DAZAP2 DBF4 DBI DCAF13 DCP2 DCPH1 DCXR DDAH2 DDHD1 DDT DDX1 DDX21 DDX46 DEPP1 DHCR24 DIAPH2 DIO3 DIXDC1 DKC1 DLGAP4 DLGAP5 DLK1 DMD DMRTA2 DNAJA1 DNAJA2 DNAJC1 DNAJC15 DNMT1 DNMT3B DOCK11 DOCK2 DPP6 DR1 DRAP1 DSEL DSG2 DST DSTN DUT DVL3 DYNLRB1 ECHDC1 ECHDC2 EDN1 EEF1A1 EEIG2 EFHD1 EFNB2 EGFR EIF2B5 EIF2S2 EIF2S3 EIF3K EIF4A2 EIF4E2 EIF4G1 EIF5 EIF5A EIF5AL1 ELOVL6 ENC1 ENO1 ENO2 ENY2 EPB41L2 EPHX3 EPPK1 ERBIN ERG28 ERH ETV4 EVX1 FABP5 FADS1 FADS2 FAM110B FAM20A FARP1 FBLIM1 FBN2 FBXO5 FDFT1 FEZ2 FGF13 FGFBP3 FGFR3 FKBP1B FKBP3 FLNA FN1 FNBP1 FNDC4 FOXO3 FOXP1 FRAT2 FRMD6 FSCN1 FUBP1 FUS FXYD3 FXYD6 G3BP1 G3BP2 GABRA3 GAL GALNT6 GAPDH GAS6 GCNT1 GID4 GJA1 GLIPR2 GMNN GMPR GMPS GNA14 GNAL GNG5 GNL3 GOLIM4 GPHA2 GPM6B GPNMB GPX8 GREM1 GSN GSPT1 GSTA2 GSTA4 GSTM3 GSTO1 GSTO2 GSTP1 GTF3A GUK1 GULP1 GYPC H1-0 H1-10 H1-3 H2AC25 H2AJ H2AX H2AZ1 H3-3A H4C3 HABP4 HAGH HAPLN1 HCFC1R1 HES4 HLA-A HLA-DQB1 HLA-E HMCES HMG20B HMGA1 HMGA2 HMGB1 HMGB2 HMGCR HMGCS1 HMGN1 HMGN2 HMGN5 HNRNPA0 HNRNPA1 HNRNPA1L3 HNRNPA2B1 HNRNPA3 HNRNPAB HNRNPC HNRNPD HNRNPDL HNRNPH1 HNRNPH3 HNRNPL HNRNPM HNRNPR HNRNPU HOMER2 HSBP1 HSBP1L1 HSD17B4 HSP90AB1 HSP90B1 HSPA4 HSPA5 HSPA8 HSPA9 HSPD1 HSPE1 HSPH1 HTATSF1 HUWE1 HYCC1 ID1 ID3 IDH1 IER2 IFI27L2 IFITM1 IGDCC3 IGF1 IGF2BP1 IGFBP2 IGFBP5 IGFBP7 IGSF8 IL6R IL6ST ILF3 IMPA2 IPO5 IQSEC1 IRAG1 IRX1 IRX6 ITFG1 ITGA6 ITGB4 ITM2C ITPRIPL2 JAG1 JPT1 JUP KAZN KCNK12 KHDRBS1 KHDRBS3 KIF1A KIF1C KIF2A KIF9 KLF4 KLHL18 KLRB1 KLRG2 KPNB1 KRT18 KRT7 KRT8 L1TD1 LACTB LAD1 LAMA4 LAMP1 LAMTOR5 LAPTM4A LARP1B LARP6 LARS1 LDHA LDHB LEFTY1 LEFTY2 LGALS3 LHX1 LIMD2 LIN28A LIPH LMNA LMNB1 LMO2 LNX1 LPIN2 LRRFIP1 LUC7L LUC7L2 LYAR LYPD1 LYRM4 MACROH2A2 MAD2L1 MAP1B MAP4K1 MAPK13 MARCKS MAZ MBP MCM3 MCM4 MCM7 MDFI MDK MDN1 MEX3A MFAP2 MFAP5 MGST1 MIDN MIF MINDY2 MIS18BP1 MKRN1 MLLT11 MMADHC MMD MMP2 MMP24OS MOB1B MORC4 MORF4L2 MPHOSPH8 MRPL11 MRPL16 MRPL18 MRPL3 MRPL33 MRPL41 MRPS6 MRS2 MRTO4 MSX2 MT-ATP6 MT-CO1 MT-CO2 MT-CO3 MT-CYB MT-ND1 MT-ND3 MT-ND6 MTHFD2 MTUS2 MXD4 MXRA7 MXRA8 MYL12B MYL9 MZT2B NAE1 NANOS3 NAP1L1 NASP NBL1 NCALD NCBP2 NCBP2AS2 NDUFA11 NDUFA3 NDUFAF3 NDUFB1 NDUFB4 NDUFV1 NEDD4L NENF NES NETO2 NFKB2 NHERF1 NKX1-2 NME1 NMU NNT NODAL NPAS1 NPC2 NPFFR2 NPM1 NQO1 NR2F6 NR6A1 NRBP1 NRBP2 NRP2 NSG1 NSMAF NTS NUCB1 NUCB2 NUCKS1 NUCLEOLIN NUDT11 OCIAD2 OCLN OLFML3 OPTN ORAI1 ORC6 OS9 OSBPL3 OST4 OTUD4 PA2G4 PABPC4 PABPC5 PAICS PAIP1 PAK1IP1 PALB2 PAWR PBX1 PCDH7 PCLAF PCSK1N PDAP1 PDK4 PDLIM1 PEMT PET100 PFN2 PHACTR2 PHF19 PHGDH PHKA1 PHLDA3 PIN4 PKIB PLAAT1 PLAAT3 PLOD1 PLP1 PLPP4 PLPP5 PLS3 PMAIP1 PMEPA1 PNKD PNN PNP PODXL PON2 POSTN POU5F1 POU5F1B PPA1 PPIC PPM1N PPP1R14A PPP1R14B PPP1R15A PQBP1 PRCP PRDX1 PRDX2 PRDX4 PRELID1 PRKAR2B PRKCI PRKDC PRLR PRMT1 PROM1 PRP4K PRPF40A PRPS1 PRRC2C PRTG PRXL2C PSAT1 PSIP1 PSMA4 PSMA7 PSMB2 PSMD11 PSMD2 PSMD8 PTAR1 PTGES3 PTMA PTP4A2 PTPRU PVR PYCARD PYDC1 PYGB QDPR RAB11FIP1 RAB15 RAB29 RAB3IP RAB5A RAB6B RABAC1 RAD21 RALA RAMAC RAMP1 RAN RANBP1 RASD1 RBBP4 RBFOX2 RBM17 RBM25 RBM3 RBMX RCC2 REEP5 REEP6 REST REXO2 RFK RGS16 RGS9 RHOB RHOBTB3 RHOC RMND1 RNASEH2C RNASET2 RND3 RNF130 RNF212 RNF214 RNH1 RNPEP ROGDI RPL22L1 RPL35A RPL7 RPP30 RPS17 RPS26 RPS27 RPS27L RPS28 RPS29 RPS4X RPS6KA5 RPUSD3 RRAS2 RRM2 RSL1D1 RTRAF RUSC1 RYBP S100A10 S100A11 S100A13 S100A4 SALL1 SALL4 SAMD11 SAMHD1 SAP18 SAT1 SCAMP2 SCARB2 SCD SCG5 SCGB3A2 SCP2 SCUBE2 SDCBP SEC61G SEC63 SELENOT SEPHS1 SEPTIN7 SERBP1 SERF2 SERPINB9 SERPINE2 SERPING1 SERPINH1 SERTAD3 SET SF3A3 SFPQ SFRP2 SH3BGRL3 SH3BP4 SHC2 SHH SHISA5 SHMT2 SIDT2 SIGIRR SKIL SLC16A1 SLC16A10 SLC16A3 SLC25A1 SLC25A13 SLC25A16 SLC25A29 SLC25A44 SLC2A1 SLC35D2 SLC38A1 SLC43A1 SLC4A8 SLC66A3 SLC6A8 SLC7A8 SLITRK2 SMAGP SMARCC1 SMARCD1 SMC1A SMC2 SMC3 SMDT1 SMS SNAPC3 SNRNP40 SNRPA SNRPD1 SNRPD3 SNRPF SNRPN SNX10 SNX3 SOCS4 SOD1 SOSTDC1 SOX15 SOX17 SOX4 SPAG7 SPATA6 SPATS2L SPECC1 SPINT1 SPINT2 SPP1 SPRY4 SQLE SRGAP1 SRM SRRM1 SRRT SRSF1 SRSF11 SRSF2 SRSF3 SRSF7 SRSF9 SSB SSBP3 SSRP1 ST6GAL1 STMN1 SUB1 SUPT16H SUSD2 SYNCRIP TAC3 TAGLN TAGLN2 TBC1D14 TBC1D23 TBCA TBCB TBX3 TCAF1 TCF4 TCL1B TCOF1 TCP1 TEC TENT5B TFAP2A TGIF1 TIMCC TIMM17B TIMP1 TKTL1 TLE5 TMA16 TMBIM1 TMBIM6 TMED5 TMED9 TMEM132A TMEM14A TMEM160 TMEM176A TMEM178A TMEM183A TMEM50A TMEM51 TMEM59 TMEM65 TMEM9 TMSB10 TMSB4X TMT1A TMTC1 TNC TNPO1 TOMM40 TOMM7 TOP1 TOP2A TPM1 TPM3 TPT1 TPX2 TRAK1 TRAPPC1 TRIM71 TRIML2 TRNP1 TSC22D3 TSPAN18 TSTD1 TUBA1A TUBA1B TUBB2A TUBB4A TXNDC15 TXNDC17 UACA UBA2 UBE2C UBE2E3 UBE2J1 UBE2K UBE2N UBE2Q2 UGP2 UQCR11 UQCRC1 USP14 USP32 UTF1 VAMP8 VASH1 VCAN VDAC1 VIM VPS28 VRTN VWA1 WARS1 WASL WDR1 WDR33 WDR43 WDR77 WFDC2 WNT2 WNT5A WNT5B WNT7A XBP1 XRCC5 XRCC6 XRN1 XRN2 YBX1 YBX3 YPEL2 YPEL3 YPEL5 YWHAB YWHAQ ZBED11 ZBTB44 ZC3H15 ZFAND5 ZFYVE21 ZMYND8 ZNF22 ZNF326 ZNF428 ZNF486 ZNF682 ZNF703 ZNF706
Column: 41467_2023_43871_MOESM4_ESM.xlsx-DEG_list-Unnamed_9
Caption: dimensionality reduction and clustering of scRNA-seq data were performed using R package Seurat (v. 3.**1**)  Supplementary Data 1

Genes (689): AASS ABCG2 ACAT2 ACLY ACTC1 ACVR2B ADD2 ADD3 ADI1 ADISSP ADM AGL AGPAT5 AHCY AHNAK AIF1L AIG1 AK4 AKAP1 AKIRIN1 AMER2 AMOT ANKRD1 ANP32B ANXA2 ANXA3 AP1S1 AP1S2 APELA ARF6 ARHGAP29 ARID3A ARL3 ARL4C ARL6IP1 ARLN ARPC1A ARPC3 ARPC5 ASNS ATOX1 ATP12A ATP2B1 ATP2B4 ATP5F1E ATP5MC1 ATP5MC2 ATP5PB ATP6V1E1 ATP6V1H B2M B3GNT2 BAMBI BASP1 BCAT1 BCL9L BEX1 BEX2 BMP2 BMP4 BMP7 BNIP3 BNIP3L BST2 BUB3 C11orf96 C1QBP CA12 CALM2 CALR CAMK2N1 CAMTA1 CAPNS1 CASP6 CBR1 CCDC112 CCDC50 CCDC71L CCDC85B CCDC88A CCN2 CCNB1IP1 CCND2 CCNDBP1 CCPG1 CD24 CD55 CD63 CD9 CD99 CDC42EP3 CDC42SE1 CDCA7L CDH1 CDH7 CDK2AP1 CDX2 CDX4 CEBPZ CENPE CENPV CERS4 CETN2 CFAP95 CGN CHCHD2 CHD3 CHD7 CIMAP3 CITED2 CKS2 CLDN10 CLDN4 CLDN6 CLNS1A CLTC CMAS CNBP CNMD CNN2 CNTNAP2 COL6A1 COMT COPE CORO2A COX5A COX7C CRABP1 CRABP2 CRIPTO CTHRC1 CTSV CXCL12 CYB5A CYCS DAG1 DBI DCUN1D5 DDAH2 DDIT4 DDX21 DERA DIO3 DLGAP4 DLX2 DLX5 DMD DMKN DNAJA1 DNAJB6 DNAJC1 DNAJC15 DNMT3B DOK4 DPPA4 DPYSL2 DPYSL3 DSC2 DSP DSTN DTD1 DUSP2 DUSP6 DYNLL1 EBPL EEF2 EFNA1 EGLN1 EGLN3 EGR1 EIF1B EIF2AK4 EIF2S3 EIF3A EIF3K EIF4A2 EIF4B EIF4EBP1 ELP2 ENAH ENC1 ENO1 ENO2 EPAS1 EPB41L2 EPC1 EPCAM EPRS1 ERG28 ERRFI1 EVX1 EXOSC7 EZR FABP5 FAM162A FAM216A FAM3C FAM89A FBL FBLN1 FBN2 FDPS FDX1 FEZ2 FGFBP3 FGFR1 FKBP1B FLT1 FN1 FOS FSCN1 FUT8 FXYD5 FZD2 FZD5 FZD7 G3BP2 GABRB3 GAL GALNT11 GAPDH GAS1 GATA2 GATA3 GCAT GCSH GFPT2 GGH GJA1 GLIPR2 GNAS GNG4 GNPNAT1 GOPC GPATCH4 GPC4 GPI GPM6B GPR160 GPR176 GPRIN3 GRAMD1A GRHL3 GRID2 GSN GSTO1 GTF3A H2AJ HAND1 HAPLN1 HAS2 HDIP1 HELLS HERC5 HES1 HES6 HILPDA HK1 HK2 HLA-A HLA-DQB1 HLTF HMGB3 HMGN1 HMGN2 HMX1 HNRNPDL HNRNPM HNRNPR HOXB6 HPGD HSBP1 HSP90AA1 HSPA5 HSPD1 HSPH1 IARS1 ID1 ID2 ID3 ID4 IER3 IER5L IFITM2 IGDCC3 IGFBP2 IL17RD IL6ST IMPA2 IMPDH2 INSIG2 INTS13 IPO7 IQGAP2 IRX2 ISCA1 ISL1 ITGA6 ITGB1 ITM2B JADE1 JARID2 JUND JUP KCMF1 KDELR2 KDM5B KDR KHDRBS3 KIF5B KIF5C KLF6 KNOP1 KRT18 KRT19 KRT8 KTN1 L1TD1 LAMC1 LAMP2 LARP7 LBH LDHA LEF1 LHFPL6 LIN28B LMO4 LRRFIP1 LY6E LYPD6B MACF1 MACROH2A2 MAGED1 MAL2 MANF MAP1B MBNL3 MCOLN3 MDH2 MDK MDN1 MEIS2 MESD MESP1 METRNL MFGE8 MGST1 MGST3 MIF MIMS1 MIX23 MMD MPC2 MRPL32 MRPS15 MRPS34 MRPS6 MRS2 MSH2 MSRB2 MSX1 MSX2 MT-ATP6 MT-CO3 MT-CYB MT-ND1 MT-ND3 MT-ND5 MT-ND6 MT1G MT1X MTDH MTHFD1L MTHFD2 MTIF3 MYC MYCN MYL12B MYL6 MYL9 MYSM1 NANOG NAV2 NCOA4 NDFIP1 NDRG2 NEDD9 NFE2L3 NFKBIA NHERF1 NIPA1 NIPSNAP1 NLGN4X NME4 NODAL NOP16 NPC2 NPM1 NPM3 NQO1 NR6A1 NRIP1 NSDHL NSG1 NTHL1 NTS NUCLEOLIN OAT OCIAD2 ODC1 OLFML3 P3H2 P4HA1 PABPC1 PAICS PAK1 PALLD PAWR PBRM1 PCK2 PCLAF PDK1 PDPN PDZD4 PEBP1 PEDS1 PEG10 PERP PFKP PGAM1 PGK1 PGM1 PGP PHC1 PHLDA1 PIAS2 PIF1 PIM2 PIM3 PITPNA PKN1 PKP2 PLA2G2A PLAAT3 PLD3 PLTP PM20D2 PMAIP1 PODXL POLR3G POU3F1 POU5F1 POU5F1B PPAT PPIB PPM1H PPP1CB PPP1CC PPP1R14B PPP1R2 PRDX4 PRPS1 PRSS23 PRSS35 PRSS8 PRTG PRXL2A PSAT1 PSIP1 PSMG4 PTCH1 PTGES3 PTK7 PTMS PTPMT1 PTPRF PTPRZ1 PTS PTTG1 PWWP2A PYCARD PYCR1 QPRT RAB25 RAB31 RAC3 RAI14 RALBP1 RASSF9 RBPJ RBPMS RCC2 RDX RER1 RESF1 REST REXO2 RFLNB RGS5 RHEB RHOB RHOBTB3 RHOC RIMKLA RND3 RNF43 RNF5 RPL12 RPL22L1 RPRM RPS25 RRP1B RSL1D1 RSL24D1 S100A10 S100A11 SALL4 SAMD1 SAMD11 SAT1 SCGB3A2 SDC2 SDC4 SDF2L1 SEC61B SELENOK SELENOP SEMA3D SEMA6A SEPHS1 SEPTIN11 SEPTIN6 SEPTIN7 SERBP1 SERPINB9 SERPINE2 SESN3 SFRP1 SFRP2 SGK1 SH2D4A SH3KBP1 SHD SHMT2 SHTN1 SINHCAF SKIL SKP1 SLBP SLC16A1 SLC1A5 SLC25A36 SLC29A1 SLC2A1 SLC38A2 SLC3A2 SLC44A1 SLC44A2 SLC4A7 SLC7A3 SLC7A5 SLC7A8 SLCO2A1 SLIRP SMAGP SMIM20 SMIM3 SMS SNAPC1 SNF8 SNRPN SORD SOX2 SOX4 SOX9 SP6 SPARC SPATS2L SPCS3 SPINT1 SPPL2A SPRY1 SSB SSBP2 STARD10 STC2 STOM SUCLG1 SUCO SUN1 SYDE2 TAGLN TAGLN2 TARS1 TAX1BP1 TBX3 TCAF1 TCEAL9 TCF15 TCF25 TCF4 TCF7L1 TERF1 TET1 TFAP2A TFAP2C TGIF1 THY1 THYN1 TIMM13 TIMP2 TKT TLE3 TM7SF2 TMA16 TMBIM4 TMBIM6 TMED10 TMEM106C TMEM54 TMSB10 TMSB15A TNFRSF12A TNIK TNNI3 TOMM20 TOMM7 TPD52 TPI1 TPM1 TRAP1 TRIML2 TRPM7 TSC22D1 TSPAN4 TSPAN5 TSPO TUBA1A TUBA4A TUBB2A TUBB2B TUBB4B TXN TXNDC17 TYRO3 UBE2B UBE2E3 UBE2J1 UBE2S UCHL1 UFC1 UGP2 UNC5B UPP1 USP44 USP47 VAMP7 VAMP8 VASH2 VCAN VCL VDAC2 VKORC1 VPS35 VRTN VSIG10 VSNL1 WDR43 WDR45B WDR54 WDR77 WDR83OS WFDC2 WLS WNT5A WNT5B WNT6 YPEL5 YWHAZ ZBTB44 ZFHX3 ZFX ZIC2 ZIC5 ZNF326 ZNF581 ZNF770 ZSCAN10 ZWINT
Column: 41467_2023_43871_MOESM4_ESM.xlsx-DEG_list-Unnamed_17
Caption: dimensionality reduction and clustering of scRNA-seq data were performed using R package Seurat (v. 3.**1**)  Supplementary Data 1

Paper: PMC10762101 (part 1 of 2)
